Gene lists read by software from the paper's tables and supplementary files (Rummagene). Names were converted to human gene symbols, whatever the organism studied; row order is not kept.

Genes (6): CA10, CA2, CA4, CA5A, CA6, CA9
Column: pone.0167532.s001.docx-0-VP1_CODEHOP
Caption: paired sera and all of them were also confirmed by the serum neutralization test (**S1 Table**)  Verification using the serum neutralization test for patients who were negative in the enterovirus IFA test but positive in the VP1-CODEHOP test.(DOCX)  Click here for additional data file

Paper: PMC5131993
